Paper: PMC9387233
Source: Rummagene, which extracts columns of genes from supplementary tables. Genes are given as human symbols even where the study used another organism, and not in the table's order.

Column: iai.00153-22-s0004.xlsx-Sheet1-Supplemental_Table_5_Differentially_expressed_genes_of_Caco-2_cells_treated_with_TUDCA_relative_to_toxins
Genes (440): ATP6V1B2 BCR SOD2 FCGRT IL17RB DNAJA2 ALOX5AP PPIA MAFB HLA-E KLRK1 AKT1 IFNGR2 SLC2A3 TRAF3 LCP1 IL23A NOX1 TLN1 MAPK13 RAF1 IFI27 CD14 CCL16 HMOX1 RHOG TRAF2 CREBBP PXN F5 TRAF6 SORT1 VEGFA TLR2 SERPINA1 DIABLO SOCS1 MAVS ADAR GPX7 RPS6KA1 TMPRSS2 MAPKAPK2 AP1S2 IKBKB PLAUR IL1B C5 APEX1 PSEN1 C1QBP MAP2K3 LITAF AGT PTK2B IL18BP IFITM1 HLA-A ACOX1 IL17RE RELA IFITM3 HLA-DPA1 TIGIT IGFBP7 RUNX3 THOP1 RAC2 CD59 GUCY1A1 TAB2 MME SMAD4 DDAH2 IL10RA AKT2 CBL IFIT2 IL32 PIK3R3 NFATC2 NFKB2 MAPK9 TRAM1 SOCS3 CRK PSAP NT5E VSIR LDHB CD68 NOD2 PLAT AP1M1 IRAK1 MAF MAPK8 TXN CXCL16 PSTPIP1 RAB31 LAMP1 XAF1 IL12RB1 PIK3CB IL17RC LIMK2 STRAP TNFRSF1A WIPI1 IL1R1 ITGAE LAT ITLN1 UBE2N NRAS IRF7 HMGB1 DHX58 RPS6KB1 ATM TRIM56 PIK3R4 CD163 THBS1 MYD88 CDK4 IL18 CCL15 ITGAX GSTM4 PRKCD C2 PLEKHA1 DERL1 IL17RD TBK1 PIK3CA GBP2 PRDM1 STAT3 SP1 SMAD3 HLA-DMA ACSL3 FYN ATG4A JUNB CD81 GLA MAP3K7 IL22RA1 BATF HLA-B JAK2 OAS1 AKT3 TAB1 CASP4 TRIM25 NPC2 PARP9 IL17RA IKBKG ACSL1 IFI6 ACVR1 BCL2L1 MYC SUGT1 TRIM5 NFKB1 ATG10 NLRC4 CBFB TPP1 CASP8 IL37 BECN1 MAP2K7 NAE1 SIGIRR MARCKS CDH1 EIF3F CSF1 ITPR3 PYCARD EVL CD276 RNASEL TMEM140 CTSA IL4R IL13RA1 FBXO6 AHR IFIT3 MAP3K3 RBPJ STAT5B CCL20 ATP6V0D1 ATP6AP2 CEBPB IL2RG MCL1 CD3D VAMP3 TGFB1 HSP90AA1 HLA-DPB1 PELI2 CTSS BST2 KLRB1 IKBKE ATG12 SEM1 LAMP2 FOXO1 AP1G1 LRG1 LTC4S HSP90B1 IFNAR1 SSR1 TNFSF10 GCA ATF2 PLCG1 RAB7A IL20RB IL6R IL17D APP ITGB2 EGLN1 CGAS VRK3 JAML ATF6 IL36G DTX3L BCL3 TNFSF4 IFNLR1 CD244 GATA3 IL1R2 ANPEP RACK1 OS9 DYSF PSMB10 PLG STAT4 STAT5A ACSL4 ACKR3 CASP10 MAP3K8 UBE2L6 PANX1 NEO1 TNFRSF25 TAP2 CTSL TOLLIP HLA-C CCR1 LGALS3 PLEK LANCL1 XBP1 APBB1IP IRAK4 HAVCR2 PAK1 JUN TLR5 BCL6 TGFB3 RELB TRIM33 TYK2 MAPK1 PTPN4 GSK3B TNFSF9 RAB5C PDHB PRKCSH GLB1 RNF31 APOL6 IFITM2 IL1A CYSTM1 LYN PARP1 MAPK14 BNIP3 CHUK STAT6 CD44 MLKL HSP90AB1 VWF ATG13 GK GNS EIF2AK3 MAP2K4 TGFBR2 MAP3K1 CXCL17 RSAD2 RBCK1 S100A12 FURIN HLA-DRA CAP1 IL10RB ERN1 HPGD RIGI NOS2 CCRL2 PLCG2 ALPL CBLB CD27 IRF1 ATG3 PELI1 PFKFB3 SCARB2 SYK ULK2 SAMHD1 CXCR4 MVP IRF9 SOD1 SIRPA LIF AIF1 NAMPT ICOSLG FOS CFLAR RB1CC1 RIPK2 MTOR CTSZ SMAD5 IL27RA GADD45B IL6ST TANK UBA52 CASP3 STAT2 IFNAR2 PTGER2 CUL1 NGLY1 ADGRE5 HERC5 IL11RA KDM6B NEU1 IRF3 IL1RAP DDOST STAT1 PRKCA NDUFS8 CXCL2 DDX5 NFE2L2 TCF7 CCR8 CALM1 NFATC3 CARD11 IL1RN EPHX2 ICAM3 DNAJC10 EIF2AK2 MIF CCL28 RPS6KA3 TCN2 KRAS MAP2K2 ISG15 SELENOS C3 MAP3K5 PIK3C3 CCL14 NFAT5 DDIT3 LTBR NOTCH1 CCNC ATG7 TCIRG1 RIPK1 PRCP ARRB2 IL3RA JAK1 RNF114 TGFB2 ULK1 TNFRSF10B STT3B CSF1R PECAM1 PTPN6 ENTPD1 IFI35 TXNIP IL7 TIMP2 LAG3 TIFA LTA4H GAB2 ATF4 GBA1 TLR9 REL CD3G YWHAQ KPNB1

Column: iai.00153-22-s0006.xlsx-Sheet1-Supplemental_Table_7_Differentially_expressed_genes_of_Caco-2_cells_treated_with_TUDCA_relative_to_control_cells
Genes (432): IL1R2 CXCL2 PAK1 DNAJA2 SOCS3 IL20RB JAK2 MAP2K4 HAVCR2 GPX7 GLB1 TNFSF10 STAT3 MAPKAPK2 RNASEL RPS6KA3 RNF114 IKBKG F5 GK ENTPD1 PRKCSH NFKB1 MYD88 NT5E ATG12 RAB31 ADAR RUNX3 ITLN1 SELENOS C3 PARP1 BCL3 IFNLR1 LAMP2 CBFB CBL EIF3F MTOR HSP90B1 REL MAPK9 PPIA CD163 NOS2 VAMP3 TPP1 YWHAQ SLC2A3 PDHB IL36G IL18BP DDX5 RGMA TCIRG1 TRAF2 MAPK13 NFKB2 C1QBP SSR1 IL13RA1 TGFBR2 PARP9 IL32 ICOSLG CCL28 JAML MVP SERPINA1 PTPN4 TLR5 RHOG NDUFS8 TRAM1 CCL20 NOD2 GUCY1A1 TYK2 JUN IFI6 LIMK2 MAP3K8 MAP3K7 MAP2K7 SORT1 LTBR IL10RA ACSL1 TRIM56 GATA3 AHR AP1S2 TBXAS1 AIF1 BNIP3 DDIT3 IL17RA CTSL LTC4S IL18 GBP2 ANPEP IL1RAP GBA1 IL17RD MARCKS TLR2 IFNAR2 CXCR4 LITAF UBE2N MAF IRF7 PSTPIP1 AGT STAT1 PLCG2 ATG10 NPC2 MAP2K2 CCL16 IFITM3 PLEK VWF CD44 ULK2 EIF2AK2 IL1A ACSL4 CYSTM1 GSTM4 NEO1 NGLY1 FYN PIK3C3 CD276 GCA HPGD ATF2 ACSL3 HSP90AB1 BECN1 JUNB MT2A TLN1 EPHX2 CD3D IL6ST CEBPB CASP4 TNFRSF25 XBP1 HLA-A LTA4H ALPL TGFB1 RACK1 DDAH2 NAMPT TRAF6 CALM1 AKT2 CD81 MAFB FURIN LDHB IL17D PLCG1 UBE2L6 RASGRP1 ICAM3 FOXO1 PIK3R4 KRAS VEGFA PELI2 SMAD3 APEX1 RBPJ DYSF TANK PXN ATP6AP2 GAB2 IL1R1 CDK4 LGALS3 MRC1 IRF1 FOS HLA-DMA CD3G THOP1 APP VRK3 ATG13 RB1CC1 IFIT2 HLA-E IFNAR1 TMEM140 CSF1 TNFSF4 TGFB3 STT3B SIGIRR TBK1 HMOX1 BCR CSF1R TAB2 TCN2 PLEKHA1 CFLAR CCL15 CD244 PRKCA EIF2AK3 CD14 IL11RA ATF4 ARRB2 KLRK1 CGAS TXNIP AKT1 RAB7A CTSS PIK3CA GADD45B KPNB1 IL10RB FCGRT ATF6 SEM1 CX3CL1 MAP3K3 RIGI SYK HLA-DPB1 IL17RB IL3RA ACKR3 TRIM25 CAP1 IFITM1 IL34 LAG3 PLAT PSEN1 MYC IKBKB RELA BST2 IGFBP7 RBCK1 RAF1 IFIT3 IRF3 DTX3L OAS1 SAMHD1 MLKL IL22RA1 IL27RA LAMP1 RPS6KB1 PLG DERL1 TRIM33 CTSA HMGB1 CXCL16 GNS STAT6 MAPK14 CD68 PTPRC ADGRE5 CRK SOCS1 RPS6KA1 IRAK1 PECAM1 STRAP APOL6 DDOST MAP2K3 CARD11 TGFB2 NOX1 MAPK8 MME MAP3K1 SCARB2 PTPN6 AP1G1 TIMP2 TNFRSF1A NFATC2 CD59 ISG15 CASP8 IL17RE SOD2 IL17RC EGLN1 ZAP70 GSK3B PTK2B DHX58 CCR1 ATP6V1B2 SUGT1 ULK1 PELI1 NFE2L2 PFKFB3 CCNC IL1B BATF CREBBP SIRPA RNF31 FBXO6 KDM6B ATG4A PSAP STAT5B C5 NOTCH1 NAE1 PRCP CDH1 IL6R IL4R CASP1 ITGAE RAB5C IFI35 C2 ATP6V0D1 JAK1 LIF ITPR3 RIPK2 KLRB1 MAPK1 IL23A CASP10 ACOX1 SOD1 MAP3K5 CBLB TMPRSS2 HLA-DPA1 NCR1 TNFRSF10B IRAK4 PTGS2 MAVS GLA MIF RSAD2 SMAD5 CD27 TRAF3 STAT4 ATM IFI27 HLA-B PRDM1 OS9 RIPK1 CHUK PSMB10 NEU1 NRAS LANCL1 STAT2 AP1M1 IFITM2 TLR4 SMAD4 CUL1 ATG3 PLIN4 ERN1 IL12RB1 NFAT5 BCL6 LYN SP1 WIPI1 RELB HSP90AA1 TCF7 DNAJC10 AKT3 MCL1 IL2RG TRIM5 PIK3R3 TIGIT BCL2L1 IFNGR2 STAT5A TAB1 EVL LCP1 IKBKE ATG7 PIK3CB VSIR TXN TIFA ACVR1 TOLLIP CTSZ PTGER2 IRF9 PANX1 THBS1 CASP3 HLA-DRA NFATC3 HLA-C DIABLO PRKCD UBA52 ALOX5AP

Column: iai.00153-22-s0002.xlsx-Sheet1-Supplemental_Table_3_Differentially_expressed_genes_of_Caco-2_cells_treated_with_toxins_relative_to_no_toxins
Genes (436): NRAS PLEK PTPN4 ATG13 MRC1 HSP90B1 MAP2K2 NFAT5 LGALS3 IRF7 CREBBP ATG3 CTSS XAF1 HLA-A RNF31 ACSL4 PARP9 IL27RA STAT6 TRIM5 CD44 IFITM2 IFI35 IL32 IL12RB1 IFI27 ATP6AP2 IRF9 MIF RNF114 MAPK9 IL11RA JAML MAPK1 HSP90AA1 CCRL2 RAB5C LYN GUCY1A1 ACSL1 CD3G CFLAR ENTPD1 IL18BP STRAP CD68 IFNAR1 IFITM3 SIGIRR AKT1 CCR8 LRG1 GATA3 IL22RA1 TCF7 CD59 MAF SCARB2 PTK2B HPGD NT5E FOS BCL2L1 NCR1 MAP3K1 CBLB CCL15 GLB1 CCNC PLEKHA1 MLKL CASP8 PLCG2 ACKR3 MAP2K4 DYSF TNFSF10 DHX58 MYD88 IFIT3 SORT1 PLAT VWF LIMK2 SOCS3 PIK3C3 ADGRE5 VAMP3 SMAD5 PIK3CA PRDM1 RBPJ TLN1 IFIT2 GNS PDHB IL1R1 PSAP NEO1 EGLN1 PARP1 NEU1 RIPK2 CXCR4 TOLLIP CALM1 FBXO6 TRIM33 AHR ITLN1 TRAF2 RIPK1 C1QBP ATG10 ADAR CD244 CBL PIK3CB ISG15 LTA4H NDUFS8 IRF1 IL6ST TAP2 SOCS1 PRCP PTPRC TGFBR2 PRKCD TGFB2 DDIT3 FYN IL20RB PANX1 OAS1 CSF1 MTOR IL18 NAMPT UBE2L6 RSAD2 IL6R HLA-B IFNLR1 GK BST2 TNFRSF25 ATG4A EPHX2 TANK CASP3 NFE2L2 HLA-DPB1 RBCK1 BATF NAE1 ACOX1 ATG7 RNASEL C5 SIRPA TLR9 IL36G TBXAS1 TCIRG1 PTPN6 STAT1 MAVS PECAM1 ACVR1 ICAM3 DDOST NFATC3 THOP1 RELB IKBKG RAB7A ACSL3 MCL1 NOTCH1 IRF3 IL3RA LIF CARD11 ULK2 HLA-C SYK REL IL37 IL17RC TXN FURIN ANPEP PIK3R3 LAMP1 SLC2A3 AP1S2 ICOSLG PXN ITGAE MAPK13 TNFRSF1A IL4R TPP1 ALOX5AP BECN1 TGFB3 PFKFB3 CTSA BCL6 DDX5 CBFB IL10RA AP1M1 THBS1 MME GBP2 PELI1 IFITM1 LTBR CAP1 IL2RG DIABLO CTSL HMGB1 PELI2 ALPL ATP6V1B2 PLG MYC UBE2N C2 CD3D STAT5B C3 TMPRSS2 CD27 DERL1 TRAF3 STAT2 RAB31 PRKCSH SP1 ZAP70 TIGIT EVL BNIP3 AKT2 IL34 GCA LCP1 CHUK PSMB10 CCL14 DNAJA2 ITPR3 KRAS RIGI IFNAR2 ATM TLR5 TCN2 JUNB NFKB1 LITAF SMAD4 IL13RA1 YWHAQ SMAD3 STAT4 ARRB2 MAP2K3 TLR2 CDK4 TBK1 APP TYK2 STAT3 ERN1 ATF2 STAT5A PLCG1 LAG3 FOXO1 PIK3R4 CXCL2 AGT DDAH2 GAB2 XBP1 VRK3 ATG12 CD81 TRAM1 HLA-DRA MAP3K7 RELA KPNB1 CRK IL17D EIF3F IL17RB APOL6 KLRK1 PPIA GSK3B KDM6B APBB1IP MAP3K5 GADD45B RHOG ATP6V0D1 SEM1 IL10RB GSTM4 TIMP2 ATF4 TRIM56 CEBPB NOX1 TGFB1 MAP2K7 PSTPIP1 EIF2AK3 IFI6 MARCKS LANCL1 NPC2 AIF1 IL17RA WIPI1 IRAK1 MAPKAPK2 GLA TNFSF9 CD276 DTX3L SAMHD1 MAPK8 KLRB1 AP1G1 EIF2AK2 GPX7 IFNGR2 IL1R2 VSIR HLA-DMA HLA-DPA1 LAMP2 CTSZ RAF1 LTC4S MAP3K8 CSF1R SSR1 ATF6 TIFA DNAJC10 TRIM25 CYSTM1 UBA52 BCL3 RB1CC1 CCR1 CUL1 OS9 CXCL16 LDHB TXNIP TLR4 MAPK14 IL17RD IGFBP7 IL1B NGLY1 JUN TNFSF4 HMOX1 MAP3K3 JAK2 RUNX3 IKBKB F5 PTGER2 RPS6KB1 IL1RAP NOS2 IL1A APEX1 IL7 VEGFA NFATC2 NFKB2 HAVCR2 SUGT1 JAK1 TMEM140 PRKCA CD14 CD163 ULK1 RACK1 PSEN1 IRAK4 MVP STT3B TNFRSF10B HSP90AB1 SELENOS RPS6KA1 TAB1 SERPINA1 AKT3 GBA1 FCGRT SOD2 CCL16 CASP10 IL17RE CDH1 RPS6KA3 CASP4 TRAF6 NOD2 CGAS CCL28 BCR IKBKE PAK1 MAFB PTGS2 HLA-E TAB2 SOD1 CCL20
